Gene lists read by software from the paper's tables and supplementary files (Rummagene). Names were converted to human gene symbols, whatever the organism studied; row order is not kept.

Genes (94): ARMCX2, ACSM3, ENTPD3, IL2, PPARGC1A, ARHGAP20, APBA2, PRSS54, GNPNAT1, LONP2, POLM, YPEL5, ZNF454, STARD6, QRICH2, SLC25A21, CHKB, GPHA2, ZNF16, DUSP3, LAYN, ANTXRL, PRICKLE2, PSCA, AIF1L, RBMS1, RASA4, PAX1, SIRPB2, UBE2J1, ADCY1, CD1E, PTPN13, WDFY2, SNX12, PLP1, ITPRID1, CDK8, EIF4A1, FARSB, MBOAT1, DBH, PRRX1, KRTAP5-9, RSPH10B, GRM3, SH3BGRL2, DMAC1, TMEM272, NCOR1, TFG, DSG4, RAB23, RPS3A, OR8K1, TKTL2, DDX47, TAOK1, CHD3, BMAL1, TMEM63B, SLC33A1, SLC35F4, ADNP2, CEND1, MIEF2, CD28, TP53, SAAL1, PPP3CB, PPP4R2, KCNJ2, IYD, UBA3, IGFBP6, SAMD4A, ATXN10, DYNLRB1, YTHDC2, CLYBL, RGCC, BCL2L12, TMEM135, MRPL57, ZBTB1, TMEM9B, CCDC70, SLC22A3, ABL1, SYNC, SIRPG, FAM181B, TMEM168, OR5P3
Column: 1471-2164-12-355.nxml--Gene_symbol
Caption: The rescued shRNAmir hair pins identified **1**  Primary screenKRTAP5-9LOC155004ACSM3GPHA2PRO0255PAX1LOC344082SAAL1SLC22A3LOC349868POLMOR5P3PPP3CBCDK8SAMD4ACYP4Z2PFAM181BPSCATFGATXN10SNX12APBA2SIRPB2PTPN13FARSLBDYNLRB1TAOK1IYDCEND1TMEM168ABL1SIRPGLOC342404SMCR7PPARGC1ACD28DBHLOC100129230LOC9142MBOAT1STARD6LOC730256TMEM9BRBMS1LOC345672C13orf15GNPNAT1LOC157503PPP4R2SLC33A1UBA3CLYBLLOC 10012956CHKLBTF3L1LOC221399LOC350103LOC351851SH3BGRL2LOC90841YTHDC2FLJ20032STLRAB23TKTL2C9orf58LONP2LAYNENTPD3CHD3WDFY2RPS3ACCDC129IL2DDX47TMEM135CD1EOR8K1SYNCDUSP3QRICH2LOC351061PRSS54LTBP2/3REXO1L1LOC284804LOC51152PRRX1SLC25A21TMEM63BARMCX2MRP63KIAA0286LOC349839ZBTB1EIF4A1LOC345597ANTXRLSLC35F4LOC345713LOC346589NCOR1NCRNA00282ADCY1GRM3YPEL5PRICKLE2LOC349975CCDC70LOC349811PLP1TP53RASA4BCL2L12ARNTLDSG4ADNP2ARHGAP20LOC345700ZNF16UBE2J1ZNF454RSPH10BKCNJ2C9orf123FLJ37626IGFBP6CXORF57

Paper: PMC3161017
